Paper: PMC7082360
Gene lists read by software from the paper's tables and supplementary files (Rummagene). Names were converted to human gene symbols, whatever the organism studied; row order is not kept.

Column: fimmu-11-00146.nxml--Genes
Caption: 1st Strand cDNA Synthesis Kit (Takara Bio Inc.). The primer sequences are listed in **Table 1**  Primer sequences of genes used for quantitative real-time reverse transcription-polymerase chain reaction assaysGAPDHIL-1βiNOSYm1Arg1Gal-1Gal-3ECPEPXCCL11CCL24CD69CD86CD200R
Genes (8): CCL11, CCL24, CD200R1, CD69, CD86, EPX, GAPDH, RNASE3
